Source: Rummagene, which extracts columns of genes from supplementary tables. Genes are given as human symbols even where the study used another organism, and not in the table's order.

Genes (19): ABCA1, AP3B1, CXCL11, CXCL14, FOXA2, IFNGR1, IL1B, IL1R2, MID1, MSR1, MST1R, NOD2, P2RY14, PLA2G4A, SCAF11, SHARPIN, SNX27, STAT4, TPST1
Column: JCMM-25-2918.nxml--Genes
Caption: genes were significantly enriched in the ‘caspase’ and ‘interferon receptor’ families (P‐value <0.01, Table **3**)  The gene family enrichment results of 29 immune‐related genesCASP7/CASP6IFNGR1P2RY14BTN3A2/BTN3A3ABCA1AP3B1SHARPINNOD2MSR1SNX27TPST1MST1RPLA2G4AIL1R2IL1BFOXA2CXCL14LILRA2/CXCR3MID1STAT4CXCL11SCAF11IRF2:RCAN1:THBS1:TSC22D3

Genes (975): AAMP, ABCA1, ABCG1, ABL1, ACAP1, ACE2, ACHE, ADAM10, ADAR, ADCY8, ADIPOQ, ADRB2, AGER, AHR, AHSG, AICDA, AIM2, AIMP1, AIP, AIRE, AKAP10, AKNA, AKT1, AMACR, AMFR, ANGPT1, ANKRD17, ANO6, ANXA1, ANXA2, ANXA4, AP3B1, APCS, APOA1, APOBEC3A, APOBEC3B, APOBEC3F, APOBEC3G, APOH, AQP3, ARF6, ARG1, ARHGAP15, ARRB2, ASCC3, ATF2, ATF3, ATF4, ATG12, ATG16L1, ATG5, ATG9A, AVP, AXL, AZI2, BCAR1, BCL10, BCL2, BCL2A1, BCL3, BDKRB2, BECN1, BGN, BID, BIRC2, BIRC3, BIRC5, BMX, BPIFA1, BST2, BTK, BTN3A1, BTN3A2, BTN3A3, C1QA, C1QB, C1QBP, C1QC, C1QTNF3, C1R, C1S, C2, C3, C4A, C4B, C4BPA, C4BPB, C5, C5AR1, C5AR2, C6, C7, C8A, C8B, C8G, C9, CACTIN, CALCA, CALCOCO2, CALM1, CAMK2A, CAMKK2, CAMP, CAPRIN1, CARD16, CARD18, CARD6, CARD9, CASP1, CASP10, CASP12, CASP4, CASP6, CASP7, CASP8, CAV1, CBL, CCDC88A, CCL1, CCL17, CCL2, CCL5, CCNA2, CCNT1, CCR3, CCR4, CCR6, CCR7, CD14, CD180, CD1D, CD200, CD209, CD22, CD27, CD274, CD300A, CD300E, CD300LF, CD36, CD37, CD46, CD53, CD5L, CD63, CD8A, CDK6, CDK9, CDKN2A, CEACAM1, CEACAM8, CEBPB, CEBPD, CEBPE, CFB, CFH, CFLAR, CFP, CFTR, CGAS, CHGA, CHUK, CISH, CLEC1B, CLEC4C, CLEC4D, CLEC4E, CLEC6A, CLEC7A, CLEC9A, CLTC, CMA1, CNOT4, CNOT8, CNPY3, COLEC12, COPS5, COPS8, CORO2A, COX5B, CR2, CREB1, CRKL, CRP, CSF2RB, CSK, CTCF, CTLA4, CTNNAL1, CTNNB1, CTSB, CTSD, CTSG, CTSH, CTSK, CTSL, CTSS, CXCL10, CXCL11, CXCL12, CXCL14, CXCL2, CXCL8, CXCL9, CXCR1, CXCR2, CXCR3, CXCR4, CYBA, CYBB, CYLD, CYTIP, DAB2IP, DCD, DCN, DDIT3, DDX1, DDX21, DDX3X, DDX41, DDX60L, DEFA1, DEFA3, DEFA4, DEFA5, DEFA6, DEFB1, DEFB103A, DEFB103B, DEFB4B, DHCR24, DHX33, DHX36, DHX58, DHX9, DICER1, DLK1, DMBT1, DNM1L, DOK3, DR1, DUOX1, DUOX2, DUSP1, DUSP10, DUSP16, DYNC2I2, E2F1, ECSIT, EDIL3, EDN1, EFTUD2, EGFR, EGLN2, EGR1, EHMT2, EIF2AK2, EIF4E, ELANE, ELAVL1, ELF1, ELF4, ELMOD2, ELOB, ELOC, ELP2, EPOR, EPS8, ERAP1, ERBIN, ERN1, ETS1, F11, F2R, F2RL1, F2RL2, F2RL3, FADD, FANCC, FBXW5, FCGR1A, FCGR2A, FCN1, FCN2, FCN3, FFAR2, FGF7, FLI1, FLT4, FOXA2, FOXO3, FPR1, FPR2, FREM1, FSTL1, FXR1, FZD1, G3BP1, GAB1, GAS6, GATA4, GATA6, GBP2, GJA1, GLI1, GLRX, GNAI2, GNAI3, GNB2, GOPC, GP2, GPR33, GPSM1, GRK2, GRK5, GRN, GSK3A, GSK3B, GSTP1, GZMM, HACE1, HAMP, HAVCR2, HDAC1, HDAC11, HDAC2, HERC5, HIF1A, HIF1AN, HLA-E, HMGB1, HMGB2, HMGB3, HMGN2, HMOX1, HNRNPL, HOXA9, HP, HRAS, HRG, HRH4, HSF1, HSP90AA1, HSP90B1, HSPA14, HSPA1A, HSPBP1, HSPD1, ICAM1, IDO1, IFI16, IFI27, IFI6, IFIH1, IFIT1, IFIT2, IFIT3, IFIT5, IFITM1, IFITM2, IFITM3, IFNA1, IFNA2, IFNAR1, IFNAR2, IFNB1, IFNG, IFNGR1, IFNGR2, IFNL1, IFNL2, IFNL3, IFRD1, IGF1, IGF1R, IKBKB, IKBKE, IKBKG, IL10, IL10RB, IL12A, IL12B, IL13, IL13RA1, IL15, IL17A, IL17C, IL17F, IL17RE, IL18, IL18R1, IL19, IL1A, IL1B, IL1R1, IL1R2, IL1RAP, IL1RAPL1, IL2, IL21, IL22, IL22RA2, IL23A, IL25, IL27, IL2RB, IL2RG, IL31, IL32, IL33, IL33R, IL36R, IL37, IL4, IL4R, IL5, IL6, IL6ST, IL7R, IL9, ILF3, IMPDH2, ING4, INPP5D, INSIG1, IP6K1, IRAK1, IRAK1BP1, IRAK2, IRAK3, IRAK4, IRF1, IRF2, IRF2BP1, IRF3, IRF4, IRF5, IRF6, IRF7, IRF8, IRF9, ISG15, ISG20, ITCH, ITGA3, ITGAM, ITGAV, ITGAX, ITGB1, ITGB2, ITGB3, ITPR1, ITPR3, JAK1, JAK2, JAK3, JAM3, JMJD6, JUN, KAT2B, KCNJ8, KDM1A, KHSRP, KIR3DL2, KITLG, KLK1, KPNA1, LAIR1, LAT, LCN2, LEP, LGALS1, LGALS2, LGALS3, LGALS4, LGALS8, LGALS9, LGMN, LILRA2, LILRA4, LPCAT2, LRRFIP1, LRRFIP2, LRRK2, LST1, LTB4R, LTBR, LY86, LY9, LY96, LYN, MAFB, MALT1, MAP1LC3C, MAP2K1, MAP2K2, MAP2K3, MAP2K4, MAP2K6, MAP2K7, MAP3K1, MAP3K12, MAP3K14, MAP3K3, MAP3K4, MAP3K5, MAP3K7, MAP3K8, MAPK1, MAPK14, MAPK8, MAPK9, MAPKAPK2, MARCO, MASP1, MASP2, MAVS, MBL2, MEFV, MERTK, MFF, MFN1, MFN2, MID1, MID2, MIF, MKNK1, MLST8, MMP12, MMP7, MMP9, MOV10, MRGPRX2, MS4A8, MSR1, MST1R, MTA1, MTOR, MUC1, MUL1, MX1, MX2, MYD88, MYH9, NAIP, NAMPT, NCKAP1L, NEU1, NFAT5, NFATC2, NFATC3, NFATC4, NFE2L2, NFIL3, NFKB1, NFKB2, NFKBIA, NFKBIB, NFKBIE, NFKBIZ, NKIRAS1, NKIRAS2, NLRC3, NLRC4, NLRC5, NLRP1, NLRP10, NLRP11, NLRP12, NLRP13, NLRP14, NLRP2, NLRP3, NLRP4, NLRP5, NLRP6, NLRP7, NLRP8, NLRP9, NLRX1, NOD1, NOD2, NOS2, NOTCH1, NOX1, NOX4, NOXA1, NR1H3, NR1H4, NR3C1, NR4A3, NRAS, NRIP1, NTN1, NUMBL, NUP153, NUP214, NXN, OAS1, OAS2, OAS3, OLFM4, OPTN, ORAI1, OTUB1, OTUB2, OTUD5, OTUD7B, P2RX7, P2RY14, PACSIN1, PARD3, PCBP1, PCBP2, PDCD1, PDCD1LG2, PDE12, PELI1, PELI2, PELI3, PGLYRP1, PGLYRP2, PGLYRP3, PGLYRP4, PIAS1, PIAS2, PIAS3, PIAS4, PIK3AP1, PIK3C3, PIK3CA, PIK3CB, PIK3R1, PIN1, PKLR, PKN1, PLA2G2A, PLA2G4A, PLAUR, PLCG2, PLEC, PLG, PLK1, PLSCR1, PLTP, PLXNA4, PMAIP1, PML, POLR2F, PPARG, PPARGC1A, PPARGC1B, PPIA, PPP1CA, PPP1CC, PPP3CA, PPP3R1, PPP4C, PQBP1, PRKACA, PRKCA, PRKCD, PRKCE, PRKDC, PRKN, PRKRA, PRKX, PRMT1, PROCR, PROS1, PRTN3, PSMA7, PSTPIP1, PTAFR, PTCH1, PTEN, PTGES, PTGES2, PTGS2, PTK2, PTK2B, PTMA, PTPN11, PTPN2, PTPN6, PTPRC, PTX3, PURA, PYCARD, RAB11A, RAC1, RAC2, RACK1, RAD21, RAD23A, RAG1, RANBP9, RARRES2, RASGEF1B, RB1, RBCK1, RCAN1, RCOR1, REL, RELA, RELB, REST, RETNLB, RFTN1, RGMB, RGS2, RHBDF2, RHEB, RICTOR, RIGI, RIPK1, RIPK2, RIPK3, RNASE7, RNASEL, RNF125, RNF135, RNF31, RNF41, RNF5, RORA, RORC, RPL19, RPS19, RPS6KA4, RPS6KA5, RSAD2, RUBCN, RUNX3, RUSC1, RXRA, S100A10, S100A12, S100A8, S100A9, SAMHD1, SARM1, SCAF11, SCAMP5, SCARB1, SCARF1, SCN5A, SDC4, SELE, SELENOK, SEMA3A, SENP2, SERPINB9, SERPINE1, SERPING1, SFTPA1, SFTPA2, SFTPD, SH2D1A, SHARPIN, SIAH1, SIAH2, SIGIRR, SIGLEC1, SIGLEC10, SIGLEC11, SIGLEC15, SIGLEC5, SIGLEC6, SIGLEC7, SIGLEC8, SIGLEC9, SIRPA, SIRT1, SIVA1, SKP2, SLAMF1, SLAMF6, SLAMF7, SLAMF8, SLAMF9, SLC15A4, SLC22A3, SLC2A11, SLX4, SMAD3, SMAD4, SMAD6, SMAD7, SMARCA2, SMARCA4, SMARCE1, SNAP23, SNCA, SNX27, SOCS1, SOCS2, SOCS3, SOCS5, SOCS6, SPHK1, SPI1, SPINK5, SPON2, SPP1, SQSTM1, SRC, SREBF1, SREBF2, SRXN1, STAP2, STAT1, STAT2, STAT3, STAT4, STAT5A, STAT5B, STAT6, STIM1, STING1, STMN1, STUB1, SUGT1, SYK, SYP, TAB1, TAB2, TAB3, TANK, TAX1BP1, TBK1, TBKBP1, TCF4, TECPR1, TET2, THBS1, THRB, TICAM1, TICAM2, TIFA, TIPE2, TIRAP, TLR1, TLR10, TLR2, TLR3, TLR4, TLR5, TLR6, TLR7, TLR8, TLR9, TMED7, TNF, TNFAIP3, TNFRSF12A, TNFRSF13B, TNFRSF18, TNFRSF1A, TNFRSF1B, TNFRSF9, TNFSF10, TNFSF11, TNFSF9, TNIP1, TNIP3, TNK1, TOLLIP, TOMM70, TP53, TP63, TP73, TPP2, TPSB2, TPST1, TRADD, TRAF1, TRAF2, TRAF3, TRAF5, TRAF6, TRAFD1, TRAIP, TRAT1, TREM1, TREM2, TREML2, TRIB2, TRIB3, TRIM13, TRIM14, TRIM15, TRIM21, TRIM22, TRIM23, TRIM24, TRIM25, TRIM26, TRIM27, TRIM28, TRIM32, TRIM36, TRIM37, TRIM38, TRIM42, TRIM45, TRIM47, TRIM49, TRIM5, TRIM50, TRIM55, TRIM56, TRIM58, TRIM6, TRIM60, TRIM61, TRIM62, TRIM63, TRIM65, TRIM66, TRIM67, TRIM7, TRIM71, TRIM8, TRIM9, TRPM2, TRPV2, TSC1, TSC22D3, TUFM, TXNIP, TYK2, TYRO3, UBD, UBE2N, UBE2V2, UBE2W, UBQLN1, UCHL1, UCP2, ULK1, UNC5CL, UNC93B1, USP17L2, USP2, USP4, USP7, VASP, VDR, VEGFA, VEGFC, VENTX, VLDLR, VPS45, WAS, WDR62, WFDC12, WNT2B, WNT3A, WNT9B, XBP1, XDH, XIAP, XRCC5, XRCC6, YJEFN3, YWHAE, YY1, ZBP1, ZBTB16, ZC3H12A, ZC3HAV1, ZFPM1, ZFPM2, ZMYND11
Column: JCMM-25-2918-s002.xlsx-Sheet1-Gene_symbol
Caption: sorting (removing genes with duplicate symbols), there were a total of 1039 IRGs (Table **[Link]**)  Table S1  Click here for additional data file

Paper: PMC7957197
